Paper: PMC6339944
Source: Rummagene, which extracts columns of genes from supplementary tables. Genes are given as human symbols even where the study used another organism, and not in the table's order.

Column: fimmu-09-03128.nxml--Family
Caption: (184, 185). Through the construction of molecular trees, six major TLR families emerged (Table **6**)  Toll-like receptor genes identified in frog speciesTLR1TLR2TLR6TLR10TLR14 and TLR14-likeTLR3TLR4TLR5TLR7TLR8TLR9TLR12TLR13TLR21TLR22
Genes (5): TLR2, TLR7, TLR5, TLR4, TLR3

Column: fimmu-09-03128.nxml--Subfamily
Genes (10): TLR10, TLR3, TLR6, TLR1, TLR7, TLR2, TLR4, TLR5, TLR8, TLR9
